Paper: PMC4784718
Gene lists read by software from the paper's tables and supplementary files (Rummagene). Names were converted to human gene symbols, whatever the organism studied; row order is not kept.

Column: main.nxml--Chemokine_receptor
Caption: Luster, 2008. The superfamily consists of over twenty GPCRs and around 40 chemokine ligands (**Table 1**)  Human chemokine receptors and their cellular expression. Table showing the accepted cellular/tissue distribution of chemokine receptors and their ligands. Abbreviations: B, B-lymphocyte; Bro, Bronchial epithelial cells; Bs, basophil; DC, dendritic cell; Eo, eosinophil; Ker, keratinocytes; Mc, mast cell; Mo, monocyte; MSC, Mesenchymal Stem cell, NK, natural killer cell; No, neutrophil; NT, neuronal tissue; LEC, lymphatic endothelial cell; P, platelets; RBC, red blood cell; SLO, secondary lymphoid organ; Syn, Syncytiotrophoblast; T, T-lymphocytes; VEC, vascular endothelial cell (adapted from Pease, 2011)CXCR1CXCR2CXCR3CXCR4CXCR5CXCR6XCR1CX3CR1ACKR2 (D6)ACKR4 (CCRL1)
Genes (10): CCR7, CCR3, CCR9, CCR2, CCR10, CCR5, CCR6, CCR1, CCR4, CCR8

Column: main.nxml--Chemokine_receptor_1
Genes (8): XCR1, CXCR5, CXCR4, CX3CR1, CXCR2, CXCR3, CXCR6, CXCR1
